Source: Rummagene, which extracts columns of genes from supplementary tables. Genes are given as human symbols even where the study used another organism, and not in the table's order.

Genes (5): AFDN, AFF1, MLLT1, MLLT10, MLLT3
Column: 41588_2021_941_MOESM3_ESM.xlsx-Supplementary_Table_1-Unnamed_1
Caption: KMT2A translocations that create oncogenic fusion proteins with the transcriptional elongation factors AF4 (SEM, RS4;**1**)  Supplementary Tables 1–3

Genes (341): ABHD17B, ADAM10, ADAMTS19, ADCY9, ADGRG6, ADGRL2, AFF1, AGAP1, AHI1, AHR, AKT3, AMD1, ANKRD29, ANKRD30BL, ANO6, ANP32A, ANTXR2, ANXA2R, APOLD1, ARHGAP11A, ARHGAP11B, ARHGEF10, ARID1B, ARID2, ARID5B, ARPP21, ASF1A, ASPM, ATP8B4, BABAM2, BACH2, BAZ1A, BAZ2B, BCAT1, BCL11A, BCL2, BMI1, BUB3, CACNA2D1, CAMK2D, CCDC146, CCN2, CCNH, CCPG1, CD69, CDC40, CDC5L, CDCA7, CDK13, CDK14, CDK19, CDK6, CDKN1B, CDKN2C, CELF2, CFAP251, CHD2, CHD9, CHST12, CHSY1, CLEC12A, CLEC2A, CLEC2B, CLEC2D, CLEC9A, CNOT6L, COL19A1, COMMD3, COMMD3-BMI1, COX18, COX20, COX8C, CPEB2, CPNE8, CRADD, CXCR4, DACH1, DBX1, DDX47, DDX6, DENND1B, DLEU7, DNAI4, DNAJC1, DNTT, DOCK8, DRC8, DYNLT5, EBF1, EEF1B2, EGLN1, EIF4E3, ELF1, EMB, ERG, ETV6, EVI2A, EVI2B, EVI5, FAF1, FAM169A, FCGR1A, FGD4, FGL2, FLT3, FOXC1, FOXP1, FUT4, GEN1, GFI1, GMDS, GNAQ, GOLGA8O, GPR27, GUCY1A1, H1-4, H2AC11, H2AC15, H2AC7, H2BC11, H2BC12, H2BC15, H2BC18, H2BC5, H2BC9, H3C4, H3C7, H4C9, HDAC4, HDAC9, HECTD1, HERC2, HGF, HHEX, HIPK3, HIVEP2, HMGA2, HMHB1, HMMR, HMX2, HMX3, HNRNPU, HOXA1, HOXA10, HOXA11, HOXA2, HOXA3, HOXA7, HOXA9, IFT80, IGF1R, IGF2BP2, IKZF1, IL12RB2, INPP4B, INSIG2, IPMK, IRAG2, IRAK1BP1, IRF2BP2, ITGB8, JMJD1C, KBTBD11, KIF11, KLLN, KLRC3, KLRC4, KLRC4-KLRK1, KLRF2, KLRK1, KMT2E, LAMP5, LEF1, LGR5, LIPC, LMO2, LRRC8C, MACROH2A1, MAP3K1, MAP3K13, MAP3K20, MAT2B, MBNL1, MCM9, MED13L, MEF2C, MEIS1, MGARP, MIER1, MLLT10, MMRN1, MND1, MPPED2, MSI2, MYB, MYC, MYO6, N4BP2, NAA15, NBPF10, NBPF14, NBPF20, NDUFC1, NDUFS1, NEGR1, NEIL3, NEK7, NF1, NIPA2, NIPBL, NKAIN2, NKX2-3, NOTCH2, NOTCH2NLA, NPAS3, NR3C1, NRIP1, NT5C2, NUDCD2, ORC1, P2RY1, PAN3, PARP8, PAX5, PBX3, PCDH10, PCDH9, PCNX1, PCNX4, PDCD6IP, PDE4D, PHIP, PHLPP1, PIERCE2, PIGK, PITX1, PIWIL4, PLAC8, POLR1F, PPP1R3G, PPP2R5C, PPP3CC, PPP3R1, PRDM8, PRKACB, PRKCZ, PROK2, PROM1, PRPF38A, PRSS12, PTEN, PTPRC, PTPRK, PTPRN2, PTPRR, RBMS1, REEP3, RHOBTB3, RMND5A, RNASEH2B, RNF111, RNF220, ROBO2, RREB1, RSRC1, RUNX1, RUNX2, SAMSN1, SATB1, SCAF11, SEMA3A, SENP6, SGIP1, SHOC1, SHOX2, SKAP2, SKIDA1, SLC38A1, SMAD1, SMAD9, SMARCA2, SMC4, SMC6, SMYD3, SNCA, SNTG2, SNX10, SNX13, SOCS2, SOX4, SP4, SPAG6, SSBP2, SSPN, STAG1, SUPT3H, SYDE2, TAPT1, TARP, TASL, TAX1BP1, TBC1D5, TCF12, TCF4, TENT5A, TGFBR2, THSD7A, TLK1, TMEM267, TMSB4X, TNPO1, TOP2B, TRA2B, TRAPPC12, TRHDE, TRIM13, TRPS1, TSPAN8, UBASH3B, UBE2J1, UGT3A2, UNC5C, UNC79, WASF1, WBP4, WDFY1, WHAMM, WNK1, YBEY, ZC3H12C, ZCCHC2, ZCCHC7, ZEB2, ZFP36L2, ZFX, ZMYND11, ZMYND8, ZNF217, ZNF280D, ZNF521, ZNF532
Column: 41588_2021_941_MOESM3_ESM.xlsx-Supplementary_Table_2-Supplementary_Table_2_List_of_KMT2A_fusion_oncoprotein_target_genes_in_each_sample
Caption: KMT2A translocations that create oncogenic fusion proteins with the transcriptional elongation factors AF4 (SEM, RS4;**1**)  Supplementary Tables 1–3

Paper: PMC8571097
